Source: Rummagene, which extracts columns of genes from supplementary tables. Genes are given as human symbols even where the study used another organism, and not in the table's order.

Genes (218): FKBP10, KRT18, HSPA8, RAB6A, PCNA, LONP1, EARS2, NOC3L, EIF2S2, DCTN4, DDX21, SART3, PDLIM4, SLFN5, TIMM50, SCD, RPS6, RAB2A, UNC45A, FAR1, CCDC47, CYB5R1, DHRS3, ERGIC1, NSDHL, CACYBP, SNX9, TMEM205, RPL18, ATP2A2, PPP4R1, KDSR, IMPDH2, ALG5, PCK2, DGAT1, PPIA, ATAD3A, DDX6, CSK, GM2A, CFL1, PRDX4, RSL1D1, CPT2, DUT, B4GALT1, S100A9, CTTN, MAN1B1, SCFD1, MRPS5, SFXN1, RFC3, ACAT2, UBXN4, TMED10, CPNE2, UQCRQ, LDLR, SEC22B, HAT1, ITGA6, SEC61A1, SLC39A14, ACSL1, SNRPC, EMC7, C8orf33, NSUN2, VAMP3, GFPT1, TBCA, H1-10, SLC67A1, SLC1A5, NDUFV1, NDUFAF2, RPS9, KIF2C, CPD, SEC11C, PTGES, DHCR7, SF3A2, TUFM, RDH14, RPL28, LARP4B, MRPS7, SLC16A3, RANBP2, SEMA4B, COL12A1, JUN, S100A2, VDAC2, UBE2L3, HADHA, PRDX1, FKBP8, NASP, MRPL41, CSRP1, FUS, LRRC59, FDFT1, MMP1, BMS1, SLC25A11, WASF2, MIF, HM13, DDX54, DAD1, ACADVL, OPA1, TPD52, PGRMC2, ACOT7, DDRGK1, APOBEC3B, ATP2B4, GAK, TET1, METAP1, MYBBP1A, MYO1B, SLC25A6, GNL3, PLP2, HMGCS1, SRPRB, STAT3, FAM3C, CCDC22, TOMM70, GBP1, GLG1, MRPL42, SDF2L1, ARHGEF2, CLGN, S100P, DPYSL2, DHCR24, ATP5MG, MRPL15, SLC4A7, HMGA1, ELOB, AFG3L2, CDC37, PPA1, PTCD3, EPB41L2, IGF2BP2, TM9SF1, PAICS, TPT1, QPCTL, MFN2, ACAA2, MSMO1, SRP19, CNOT12, CRKL, PDAP1, RPS3A, SNRPB, MRPL17, MRPL22, VAPA, RPL3, HNRNPA0, WASHC4, ATP5PB, PRMT1, NOP10, RAB10, FAF2, CAPZB, PGD, PPP1CB, RAN, OSGEP, TGM2, SRP9, TMPO, RPL13A, PTDSS1, RRM1, NECTIN1, AGK, ABCE1, GSTK1, ARCN1, FASN, OAT, PCBP1, DSTN, TMEM43, NOP56, SACM1L, TPD52L2, LARP1, GOLGB1, FLOT2, MRPL11, MTDH, PFN2, MKI67, TPM1, DKC1, GNB1, NUP155, RPL6, IDI1
Column: main.nxml--Colon_CCD-18Co
Caption: in the three epithelial cell lines based on data in Table 1, Table 2. **Table 4**  Fold Regulation of AgNP-treated epithelial cells compared to controlsColonACTN1ACTN2ACTN4ADAMTS1ADAMTS13ADAMTS8AKT1AKT2AKT3ANOS1ARHGAP5BCAR1CAPN2CAV1CAV2CAV3CD44CDC42CDH1CLEC3BCNTN1COL11A1COL12A1COL14A1COL15A1COL16A1COL1A1COL4A2COL5A1COL6A1COL6A2COL7A1COL8A1CRKCRKLCTGFCTNNA1CTNNB1CTNND1CTNND2DIAPH1DOCK1DSTECM1FLNAFLNBFN1FYNGRB2GSK3BHAS1HRASICAM1ILKITGA1ITGA11ITGA2ITGA2BITGA3ITGA4ITGA5ITGA6ITGA7ITGA8ITGA9ITGALITGAMITGAVITGAXITGB1ITGB2ITGB3ITGB4ITGB5ITGB6LAMA1LAMA2LAMA3LAMB1LAMB3LAMC1MMP1MMP10MMP11MMP12MMP13MMP14MMP15MMP16MMP2MMP3MMP7MMP8MMP9NCAM1PAK1PAK2PAK3PAK4PARVAPARVBPARVGPDPK1PECAM1PIP5K1CPLECPRKCAPRKCBPRKCGPTENPTK2PXNRAC1RAC2RAF1RAP1ARAP1BRAPGEF1RHOAROCK1ROCK2SELESELLSELPSGCESHC1SOS1SOS2SPARCSPG7SPP1SRCTGFBITHBS1THBS2THBS3TIMP1TIMP2TIMP3TLN1TNCTNS1VASPVAV1VAV2VCAM1VCANVCLVTNZYX

Genes (270): MRPS23, MYH14, ERAP1, WBP11, MT-CO3, HSPG2, CAP1, SET, ACTB, VCL, AGK, ACLY, MKI67, IVD, SSB, PVR, C3, TOMM22, ATP5F1B, CORO1C, MIMS1, PHGDH, FKBP8, HNRNPA2B1, HNRNPAB, CSNK1A1, HSPA5, DLAT, DCTN1, PSMB8, ANPEP, ITM2C, FIS1, CHID1, DHX9, SLC75A1, RAB8A, SNRPA, SLC25A6, MRPS17, IDI1, PTBP1, AATF, NUCLEOLIN, DNAJC9, HACL2, VDAC1, PSMB5, COPA, SEC61B, ACTR2, FANCI, PDCD4, SLC16A3, DYNC1LI2, NOL6, LYAR, HMOX2, DSC2, ZNF346, GNAI3, BRD3, FASN, NOC2L, LPCAT1, ANXA1, ATP2A2, SLC25A3, TCP1, APMAP, SRP9, GAR1, ACOT7, GAPDH, ANXA4, UBA2, LETM1, DTX3L, RNMT, ANP32B, NUCB2, AHNAK, SMS, STXBP3, PTPRF, PPIB, PITPNB, ACTR3, HSD17B4, HNRNPA3, SSR1, HNRNPL, GRHPR, CCT7, KATNAL2, EEF2, PPP2R1B, APEX1, MPDU1, SDHB, RRS1, FLNB, AHNAK2, HTRA2, TM9SF1, AK2, APEH, ITGB4, PHIP, CPD, TCERG1, NPEPPS, CCT8, MPHOSPH10, UTP18, LRRC8A, NSF, RRM2, ELAVL1, SDHA, SQSTM1, LMNA, PARP1, PPME1, PA2G4, GTF3C5, ACTG1, SNRPE, TGM2, HMGB2, TMEM35B, SNRPA1, MYBBP1A, CLTC, MRPS22, EZR, IARS1, SMPD4, TFAM, CS, RBM34, MTFP1, DPY19L1, ATP5F1A, MRPL19, MDH2, HSPE1, UBA1, SF3B6, DTYMK, OPA1, COLGALT1, YTHDF2, ILF2, NRDC, PDE12, NOL10, NOC4L, PSMD12, USP39, DOCK11, HNRNPM, SF3A2, SQOR, PAF1, ATIC, ACADVL, NXF1, DKC1, ERLEC1, CENPV, IDH2, TMEM41B, ARPC1A, HNRNPA0, POP1, TSG101, AGPS, NDRG1, ERVMER34-1, TUBGCP2, TMEM109, DDX23, CISD1, TMEM70, MYH9, UQCRB, ANXA3, PFKP, CAVIN2, PKM, MT-ND4, AKR1B1, SHCBP1, ASAP1, PDCD6IP, DNAJC8, IGF2BP3, DHRS7, TMEM201, GSR, LRP1, AHCY, NOP2, ANK3, PHB2, MTHFD1, HADHB, ABHD10, SLC25A4, MCM5, MCM3, APP, ACSL1, PABPC4, PDIA3, HSPB1, PSIP1, ZYX, NAT10, ITGA2, MECP2, VCP, CCT2, ITGB5, CCN1, CHP1, UPP1, RAB23, PDLIM5, RANBP2, MT-ATP8, TLN1, KPNA2, IQGAP1, ACTN1, HEATR1, WDR1, PSMD3, PSMB3, ERP29, PTPN11, MAT2B, ITGA1, SF3A1, IGF2BP2, MPZL1, DIMT1, ABCB6, EIF2B4, POLD3, SLC12A4, AK3, DNPH1, MCM7, CA9, HNRNPH3, GOLPH3, MBOAT7, FNDC3A, LSM14A, NUP153, NUSAP1, EPPK1, DCAF7, CBX3, PIN4, NDUFS4, PSMD11, GYS1
Column: main.nxml--Mammay_MCF10A

Genes (259): SMU1, PTPRF, GTF2E2, RANBP3, CD81, SRI, VCL, NDUFAF2, CAPRIN1, NAGK, SF3B3, GLG1, ALDH9A1, CCT8, BAIAP2, IMPDH2, LRRC1, VAV2, SDHC, DNAJA1, PPP1R7, CCT2, PHACTR1, CRTAP, ALDH18A1, TMSB10, IGF2BP2, NYNRIN, P4HA2, ITGB5, TET2, IFI16, NMD3, NOP53, MYL6, LRRC8A, GRB2, UFL1, MYOF, GCLC, NOP10, BABAM2, NRP1, AHCYL1, PKP2, PPP2R5E, CCT3, TMEM33, MUC1, RPS18, SUN2, CAVIN2, SMPD4, PRMT5, ACSL1, ZNF596, DSG2, ELAVL1, P4HA1, FNDC3B, TFAM, CAVIN1, DCBLD1, CA12, LMNB2, SLC16A3, FN1, TMPO, CYC1, TMEM147, NDUFAF4, BAZ1B, PAPSS1, CD46, OPTN, S100P, NDUFB8, PLOD1, CDC37, ITPR3, STEAP3, KPNA1, CKAP4, KARS1, POR, H1-0, PTGS1, UGDH, CSDE1, VRK1, GBP1, UBA5, SSR3, UBXN1, UBR5, TBL3, VPS4A, LARP4, ERVMER34-1, ARIH2, MYADM, RAB9A, HMOX1, GYS1, ARPC3, MAOA, ADAR, PHGDH, COQ8B, NME1, DYNC1LI2, GMPPA, EIF4A1, CDC42BPB, DAD1, SFXN3, DCTN2, SLC39A8, MBOAT7, ACADVL, CLDN1, TUBA4A, PTRHD1, TWF1, ADSL, DDAH1, RBMS2, FAM162A, TMT1A, MGST3, HSPA8, GTPBP4, SLC67A1, RPA2, EFHD2, ATP6AP2, CCT5, PES1, API5, AASDHPPT, RBM3, YWHAB, PSMB7, EDF1, ATXN2L, DHRS1, COX5A, ATP13A1, LIMA1, SRSF9, AHCY, PDCD6IP, EEF2, DPF2, ATP5F1C, CPT1A, ITGA5, SRPK1, NAE1, BCAT2, LAS1L, UCHL3, CRNKL1, CASK, MRC2, TPM4, SLC4A7, PGRMC1, HK2, LDLR, EIF4G2, RAB5C, ARL8B, FANCI, SEC22B, DSC2, METAP1, DDX5, EIF3G, PROM2, CAMK2D, TRIM56, PSME3, LOXL2, C2CD2, CPD, TNC, IPO5, FOSB, EGFR, OAS3, ITPRIP, NCLN, SLC25A11, MRPS6, GIPC1, PTGFRN, EIF4E, MFF, PHB1, SRRM2, LDHB, PCNA, ZNF207, PLXNB2, TAP1, NIFK, DDOST, LRP1, EIF3I, LRRC47, CIRBP, RUSF1, STX12, MTHFD1L, RAN, KDSR, G3BP1, CTPS1, NDRG1, COPB2, BRI3BP, BAG3, COPB1, MAT2A, PYGB, GPRC5A, CAVIN3, SRSF4, DDX21, CDV3, ASPH, OPA1, STXBP2, TUFM, COX6C, ANXA11, TOR1AIP1, PDCD4, BSG, TGOLN2, SPINT1, PALLD, PTK7, HSPH1, RMDN3, PRKDC, MPHOSPH10, PPAT, CORO1B, FAM194C, DPYD, CEMIP2, CCT7, CD36, UBE2L3, EEF1D, PRMT1, CSRP2
Column: main.nxml--Unnamed_4

Genes (150): SHC1, DIAPH1, ITGA9, MMP14, MMP7, ITGA4, CNTN1, ITGA7, ITGA11, ITGB5, ITGA3, PARVB, PAK3, PLEC, SPARC, LAMB1, CAPN2, VAV1, SELP, ACTN1, ITGB1, ITGA2B, LAMA2, ITGA1, COL1A1, PARVA, CAV2, SPG7, TNC, SOS2, PECAM1, MMP3, MMP10, ROCK2, ITGB2, CRK, THBS3, ACTN2, SELL, COL4A2, ECM1, COL12A1, PRKCB, SRC, MMP9, PIP5K1C, MMP15, MMP1, ZYX, THBS1, DST, PAK1, GRB2, TIMP3, AKT3, LAMB3, ILK, THBS2, PTEN, CAV1, VAV2, ADAMTS8, ITGAV, ITGB3, GSK3B, VASP, TLN1, CTNND1, LAMA1, ACTN4, PRKCA, COL14A1, COL11A1, PARVG, RAC1, TIMP2, CDC42, PAK4, NCAM1, CCN2, CDH1, PTK2, CRKL, VCL, ROCK1, ARHGAP5, RHOA, ITGA5, CTNNA1, VTN, MMP13, CD44, HRAS, FYN, COL6A2, ICAM1, ITGAM, COL6A1, RAP1B, AKT1, CAV3, COL8A1, DOCK1, RAPGEF1, BCAR1, FLNB, SGCE, ITGA6, ITGB4, VCAN, ADAMTS13, RAF1, FLNA, COL15A1, ITGB6, CLEC3B, ITGA2, TIMP1, CTNND2, SPP1, VCAM1, RAC2, COL5A1, HAS1, PXN, ANOS1, MMP2, COL16A1, AKT2, TGFBI, LAMC1, PAK2, ITGAL, ITGAX, LAMA3, TNS1, MMP8, RAP1A, MMP12, PDPK1, MMP16, PRKCG, CTNNB1, COL7A1, FN1, MMP11, ITGA8, SELE, ADAMTS1, SOS1
Column: main.nxml--Gene_ID

Paper: PMC6811978
